Paper: PMC9953272
Gene lists read by software from the paper's tables and supplementary files (Rummagene). Names were converted to human gene symbols, whatever the organism studied; row order is not kept.

Column: biomedicines-11-00543.nxml--Protein
Caption: these proteins were imported into the UniProt database to understand their functions and locations. **Table 3**  Functional properties and location of platelet proteins that demonstrated a modification in their expression levels due to 2 h glucose exposureATP synthesisATP5F1BCell adhesionFLNAVCLGlycolysisLDHAALDOAImmune responseHSP90AA1
Genes (6): ALDOA, ATP5F1B, FLNA, HSP90AA1, LDHA, VCL
